Paper: PMC9729304 (part 10 of 25)
Gene lists read by software from the paper's tables and supplementary files (Rummagene). Names were converted to human gene symbols, whatever the organism studied; row order is not kept.

Column: 41467_2022_35043_MOESM8_ESM.xlsx-SD_TGFBRi_cluster0-gene
Caption: cell expressing G2/M cell cycle phase markers (G2/Mhigh) or progenitor-like cells expressing alveolar markers (Elf**5**)  Supplementary Dataset 5
Genes (997): AADAT, ABHD17B, ACACB, ACLY, ACP6, ACRBP, ACSL1, ACTA2, ACTB, ACTG2, ACTN1, ACTR2, ADAM17, ADAMTS1, ADAMTS9, ADD3, ADGRG1, ADSS2, AEBP1, AFAP1, AFDN, AGFG1, AGPAT4, AHNAK, AKAP12, AKAP13, AKR1B1, ALDH2, ALDOA, ALDOC, ALPL, AMD1, ANGPTL4, ANKRD11, ANKRD22, ANO6, ANXA1, ANXA11, ANXA2, ANXA3, ANXA5, ANXA8, APH1B, APLP2, APOE, APP, AQP1, AQP5, AREG, ARF3, ARG2, ARHGDIA, ARHGEF3, ARL13B, ARL4A, ARL6IP5, ARPC1A, ARPC1B, ARRDC1, ARRDC4, ASPH, ATF3, ATF4, ATP1B3, ATP2A2, ATP5F1B, ATP5F1E, ATP5ME, ATP5MG, ATP5PD, ATP6V1B1, ATRN, AXL, AZIN1, B3GNT2, BACE2, BAG3, BAMBI, BASP1, BAZ1A, BCAM, BCHE, BCL7C, BCO2, BECN1, BGN, BHLHE40, BIRC2, BLOC1S6, BMP7, BOK, BPGM, BRMS1, BSG, BTG2, BTN1A1, BZW2, C1R, CABCOCO1, CACNA2D1, CALD1, CALM2, CALML3, CALU, CAMK2N1, CAMK4, CAPZB, CARHSP1, CAV1, CAVIN1, CAVIN3, CCDC107, CCDC141, CCDC88A, CCN1, CCND1, CCNG1, CD14, CD164, CD200, CD24, CD320, CD44, CD47, CD48, CD59, CD63, CD74, CD81, CD82, CDCP1, CDH1, CDH13, CDKN1B, CDO1, CDR2, CEACAM1, CEBPB, CEBPD, CEP85L, CERT1, CFL1, CGNL1, CHAC1, CHD4, CHI3L1, CHIC2, CHL1, CHST1, CIRBP, CITED1, CITED2, CKB, CLCA1, CLDN3, CLDN4, CLDN7, CLIC1, CLINT1, CLTA, CLU, CMIP, CMTM8, CNN1, CNN3, COL14A1, COL17A1, COL18A1, COL4A1, COL4A2, COL4A5, COL5A2, COL7A1, COL9A2, COMT, COTL1, COX5A, COX6A1, COX6C, COX7B, COX8A, COXFA4, CP, CPNE8, CRABP2, CRB3, CREB5, CREM, CRIM1, CRIP1, CRISPLD2, CRYAB, CSAD, CSF3, CSN1S1, CSN3, CSNK1A1, CSRP1, CST6, CSTB, CTNNAL1, CTNND2, CTPS1, CTSA, CTSB, CTSC, CTSE, CTSH, CTSL, CTTNBP2NL, CXADR, CXCL1, CXCL14, CXCL16, CXCL2, CXCL3, CYB5R3, CYBA, CYC1, CYP24A1, CYP51A1, DAB2, DAPK1, DCLK1, DDAH2, DDIT3, DDIT4, DDT, DDX3X, DECR1, DEXI, DKK3, DLK2, DLL1, DMKN, DNAJA1, DNAJB1, DNAJC10, DNAJC21, DNAJC8, DNMBP, DPEP1, DSC3, DSP, DST, DSTN, DUOX1, DUOXA1, DUSP1, DUSP14, DUSP6, DUSP7, DUT, DYNLL1, DYNLRB2, DYRK2, ECE1, ECHDC1, ECI1, EDF1, EEF1A1, EFNA1, EFNB1, EGR1, EHD4, EHF, EID1, EIF4EBP1, EIF4G3, ELF3, ELF5, ELOC, EMD, EMP1, EMP2, ENC1, ENPP3, EPAS1, EPB41L2, EPCAM, EPHA2, EPRS1, EPS15, EPS8L2, EPSTI1, ERP29, ERRFI1, ETHE1, ETS2, ETV4, ETV5, EVA1B, EVA1C, F11R, F2RL1, F3, FABP3, FABP5, FADS1, FAM177A1, FAM20C, FAT1, FBLIM1, FBXL22, FBXO32, FDPS, FERMT1, FERMT2, FGF1, FGFR1, FGFR2, FGFRL1, FHL3, FHOD3, FJX1, FKBP4, FKBP9, FLNA, FLT1, FMOD, FOS, FOSB, FOXP1, FRK, FRMD6, FRMD8, FST, FSTL1, FTH1, FURIN, FXYD3, GADD45A, GADD45B, GADD45G, GAPDH, GATA3, GDA, GDF15, GEM, GFRA3, GHITM, GJA1, GJB2, GK, GLG1, GLO1, GLS, GLUL, GMNN, GNE, GNG10, GNG13, GNL2, GOLIM4, GOLM2, GOLPH3, GOT2, GP2, GPC4, GPM6B, GPSM3, GPX1, GPX2, GPX8, GRPEL2, GSC, GSN, GSS, GSTO1, GSTP1, GTF2F2, H2AX, H2AZ2, H3-3A, H3-3B, H4C2, HACD1, HAS2, HBEGF, HDAC1, HDAC2, HDGFL3, HECTD1, HERPUD1, HEXIM1, HIBADH, HIF1A, HINT1, HIVEP3, HK2, HMGB2, HMGCS1, HMGN2, HMOX1, HNRNPA1, HNRNPD, HOPX, HS3ST1, HS6ST1, HSD11B1, HSDL2, HSPA14, HSPA1B, HSPA2, HSPA4L, HSPA5, HSPB1, HSPB8, HSPH1, HTRA1, HYOU1, IAH1, ICA1, ICAM1, ID2, ID3, ID4, IDH2, IDI1, IER5, IER5L, IFITM1, IFITM3, IFNGR1, IGFBP2, IGFBP4, IGFBP5, IGFBP7, IL17B, IL18, IL1RN, IL6R, IMPDH2, ING2, IQGAP1, IRAG1, IRF1, IRF6, IRS2, IRX4, ISCA1, ISG20, IST1, ISYNA1, ITGA1, ITGA6, ITGA8, ITGB1, ITGB6, ITM2B, ITM2C, ITPKC, ITPR1, ITPR2, JAG1, JAG2, JAM3, JMJD1C, JUNB, JUND, JUP, KANK1, KCNH1, KCNK1, KCNK5, KCNN4, KDELR3, KIF5B, KIT, KITLG, KLF13, KLF4, KLF5, KLF6, KLHL21, KLHL29, KMT2A, KRAS, KRT14, KRT15, KRT17, KRT18, KRT19, KRT5, KRT8, LALBA, LAMA5, LAMB1, LAMB3, LAMC1, LAMC2, LBP, LCN2, LDHA, LDLR, LGALS1, LGALS3, LGALS7, LHFPL6, LIPE, LIX1L, LMO1, LMO7, LMOD1, LPCAT3, LPL, LRATD1, LRP1, LRRC8C, LRRC8D, LRRFIP1, LSR, LTBP2, LTBP3, LTBP4, LTBR, LTC4S, LUZP1, LY6E, LYN, LYPD3, MAFB, MAGED1, MAGED2, MAGI3, MAN1A2, MANF, MAP1B, MAP1LC3A, MAP2K2, MAP3K8, MAPK14, MAPKAPK2, MAPKAPK3, MARCKS, MATN2, MBNL2, MBP, MCEE, MDFIC, MDH2, MDK, MDM2, ME1, MET, METTL9, MFGE8, MGP, MGST1, MGST2, MGST3, MIA, MIDEAS, MKI67, MME, MMP2, MPZL1, MRFAP1, MRPS6, MSN, MSRB1, MSRB3, MT-ND1, MT-ND2, MT-ND3, MT-ND4, MT-ND5, MT2A, MTFR2, MTHFD2, MTMR10, MTSS1, MUC15, MUSTN1, MYCBP2, MYD88, MYH11, MYL12A, MYL6, MYL9, MYLK, MYO6, MYOF, N4BP1, NABP1, NAMPT, NARS1, NASP, NBL1, NCK1, NCOA1, NDFIP1, NDFIP2, NDRG1, NDUFA11, NDUFB11, NDUFS8, NECTIN1, NECTIN2, NECTIN4, NEDD4, NEDD9, NEXN, NFAT5, NFE2L2, NFIA, NFIB, NFKB1, NFKBIA, NGEF, NHERF1, NIBAN1, NIPSNAP3B, NNAT, NPC2, NPDC1, NPTN, NR1I4, NR4A1, NR4A2, NRDC, NRG1, NRIP1, NRTN, NT5E, NTN1, NTRK3, NUCB2, NUDT4, OASL, OAZ1, OCLN, ODC1, OGFRL1, OLAH, OVOL1, P2RY2, P3H3, PALM2AKAP2, PALS1, PAPSS1, PAQR6, PARD6B, PAWR, PCP4, PDCD4, PDE4B, PDGFA, PDK4, PDLIM3, PDLIM4, PDLIM7, PDPN, PDZK1IP1, PEBP1, PELI1, PERP, PFKP, PFN1, PGAM1, PGK1, PGRMC1, PHB1, PHLDA2, PHLDA3, PHPT1, PIK3CB, PIM3, PJA1, PKIB, PLAAT3, PLAC8, PLAGL1, PLAT, PLAUR, PLEC, PLEKHA3, PLET1, PLIN2, PLK2, PLK3, PLOD1, PLP2, PLPP1, PLPP2, PLS3, PLSCR1, PLTP, PMEPA1, PMP22, PNRC1, PODXL, POSTN, PPFIBP1, PPIA, PPIC, PPIF, PPP1CB, PPP1R12A, PPP1R12C, PPP1R14A, PPP1R18, PPP2R1B, PPP2R3A, PRDX2, PRDX4, PRDX5, PRDX6, PREX2, PRKAR1A, PRLR, PRMT1, PRNP, PROCR, PROM1, PROS1, PRR27, PRR7, PRSS23, PRSS8, PSMA7, PSPH, PTGDS, PTGFRN, PTMS, PTN, PTPN1, PTPRF, PTPRZ1, PURB, PVR, PXDC1, PYCARD, QSOX1, RAB11FIP1, RAB21, RAB24, RAB27A, RAB5IF, RAB7B, RABAC1, RALA, RAP2C, RASL11A, RASSF3, RASSF4, RB1, RB1CC1, RBM47, RBP1, RBP7, RBPMS, RCAN1, RCL1, RCN2, RCN3, REEP5, RELL1, RELN, REM2, RFLNB, RHEB, RHOB, RHOJ, RHOV, RHPN2, RILPL1, RIN2, RIPK4, RND1, RNF187, RNF7, RNH1, ROBO2, ROCK1, RPL10, RPL14, RPL24, RPL5, RPL7, RPLP0, RPLP1, RPP21, RPS12, RPS6KA1, RRAS, RSBN1, RSPO1, RSRC2, RTN1, RTN3, RUNX1, S100A11, S100A16, S100A6, SAMD4A, SAT1, SCARB1, SCD5, SCG5, SCHIP1, SCNN1B, SDC2, SDC4, SDCBP, SEC11C, SELENOF, SEMA3C, SEMA5A, SERPINB9, SERPINE1, SERPINH1, SESN2, SESTD1, SFR1, SFRP1, SGCG, SGK1, SH3GLB1, SHISA5, SHMT2, SHROOM3, SKP1, SLC12A2, SLC14A1, SLC1A1, SLC20A1, SLC25A4, SLC2A1, SLC30A4, SLC34A2, SLC35E4, SLC38A2, SLC3A2, SLC5A8, SLC66A2, SLC7A1, SLC7A11, SLC7A5, SLIT3, SMAD7, SMAGP, SMAP1, SMARCA2, SMARCE1, SMCHD1, SMIM22, SMIM3, SMOX, SMS, SMTN, SNAI2, SNAPC3, SNORC, SOCS5, SOD1, SOD2, SORBS1, SOX9, SPAG9, SPARC, SPHK1, SPINT1, SPINT2, SPRY1, SPTBN1, SQLE, SQOR, SRF, SRP14, SRPX, SRSF3, SSBP4, ST14, ST3GAL4, ST6GALNAC2, STAP2, STAT3, STEAP4, STIM1, STK39, STMN1, STOM, SULF2, SVIL, SYNM, TACC1, TAGLN, TAGLN2, TALDO1, TAP1, TAPBP, TAS1R2, TAX1BP3, TBC1D9, TC2N, TCEAL9, TCF7L2, TEC, TES, TF, TFAP2B, TFAP2C, TGFB1I1, TGFB2, TGFB3, TGFBR3, TGIF1, TGM2, THRSP, TIFA, TIMP1, TIMP2, TINAGL1, TIPARP, TKT, TLN1, TM4SF1, TMA7, TMCC3, TMEM123, TMEM254, TMEM51, TMEM59, TMOD3, TMPRSS2, TMPRSS4, TMSB10, TMSB4X, TNFRSF1A, TNS3, TOB1, TP53, TPBG, TPM1, TPM2, TPM4, TRIB1, TRIB3, TRIM47, TRIOBP, TSC22D1, TSPAN2, TSPAN3, TSPAN6, TSPAN7, TSPO, TUBA1A, TUBB, TUBB2A, TWF1, TXN, TXNDC17, TXNIP, UBC, UBD, UBE2E3, UBE2M, UBE2S, UBN1, UCP2, UGDH, UGT1A1, UPK1B, UQCR10, UQCRC1, UQCRH, UQCRQ, USP54, USP6NL, VASN, VASP, VAV3, VCAN, VCL, VDAC1, VEGFA, VIM, VMP1, VPS13C, VTCN1, WFDC2, WLS, WNT11, WNT4, WNT5B, WWTR1, XDH, YAF2, YBX1, ZBTB20, ZC3H12A, ZFAND2A, ZFAND5, ZFP36, ZFP36L1, ZFP36L2

Column: 41467_2022_35043_MOESM8_ESM.xlsx-SD_TGFBRi_cluster1-gene
Caption: cell expressing G2/M cell cycle phase markers (G2/Mhigh) or progenitor-like cells expressing alveolar markers (Elf**5**)  Supplementary Dataset 5
Genes (1672): AADAT, AARS1, AASDHPPT, ABCB4, ABCF1, ABHD14B, ABRACL, ACAA2, ACACB, ACADS, ACER3, ACLY, ACP6, ACRBP, ACSL1, ACSL4, ACTA2, ACTG1, ACTG2, ACTN1, ACVR1, ACY1, ADAMTS1, ADAMTS3, ADAMTS4, ADAMTS9, ADGRA3, ADGRG1, ADGRL2, ADH5, ADI1, ADM, ADSS2, AEBP1, AFAP1, AFF4, AFG2A, AGPAT4, AGPAT5, AGTRAP, AHDC1, AHNAK, AHR, AIMP1, AK6, AKAP12, AKAP13, AKIRIN1, AKR1A1, AKR1B1, AKR7A2, ALCAM, ALDH2, ALDH7A1, ALDOA, ALDOC, ALG5, ALKBH5, ALPL, AMD1, ANAPC11, ANAPC13, ANGPTL4, ANK3, ANKRD11, ANKRD12, ANKRD13C, ANKRD17, ANKRD50, ANO1, ANXA1, ANXA11, ANXA2, ANXA4, ANXA8, AP1S1, AP2S1, APC, APEX1, APH1A, APH1B, API5, APLP2, APOE, AQP1, AQP5, AR, ARC, AREG, ARF3, ARG2, ARHGAP21, ARHGAP5, ARHGDIA, ARID1B, ARID4A, ARL13B, ARL5B, ARL6IP5, ARPC1A, ARPC1B, ARPC4, ARRDC1, ARRDC4, ASAP1, ASH1L, ATF1, ATF3, ATF4, ATOX1, ATP11A, ATP1A1, ATP1A2, ATP1B3, ATP2A2, ATP2B1, ATP2C2, ATP5F1A, ATP5F1D, ATP5MC1, ATP5MC2, ATP5MF, ATP5PF, ATP5PO, ATP6V0C, ATP6V0E1, ATP6V1B1, ATP6V1F, ATP6V1G1, ATXN10, ATXN2L, AVPI1, AXL, AZIN1, B3GAT3, B3GNT2, B4GALT5, BAG1, BAG2, BAG3, BAMBI, BANF1, BARX2, BASP1, BAX, BAZ1A, BAZ2B, BBX, BCAS2, BCHE, BCKDHB, BCKDK, BCL2L11, BCO2, BDP1, BEX3, BGN, BIRC2, BIRC6, BLOC1S1, BLOC1S6, BLTP3B, BLVRB, BOLA2, BPTF, BRD1, BRIX1, BRK1, BRMS1, BSG, BSPRY, BST2, BTAF1, BTBD10, BTG2, BTN1A1, BZW1, C1QBP, C1R, CAB39, CABCOCO1, CACNA2D1, CACUL1, CACYBP, CALD1, CALM3, CALR, CALU, CAMK2N1, CAMK4, CAMSAP1, CAMSAP2, CAPG, CAPN6, CAPZB, CARHSP1, CARS1, CAT, CAV1, CAVIN1, CBLC, CBX3, CCDC107, CCDC12, CCDC50, CCDC88A, CCN1, CCN2, CCND1, CCT6A, CCT7, CCT8, CD14, CD164, CD164L2, CD200, CD24, CD302, CD320, CD44, CD47, CD59, CD63, CD74, CD82, CDC37, CDC42EP3, CDC50B, CDH13, CDH3, CDK12, CDK13, CDK17, CDK2AP1, CDK2AP2, CDK5RAP3, CDKN1C, CDO1, CDR2, CDV3, CEACAM1, CEBPB, CEBPD, CEBPZ, CENPV, CETN2, CFAP298, CFI, CFL1, CGNL1, CHAC1, CHCHD1, CHCHD5, CHD1, CHD4, CHD7, CHI3L1, CHIC2, CHKA, CHMP2A, CHMP4C, CHST1, CHURC1, CIAO2A, CIB1, CIRBP, CIRSR, CISD1, CISD2, CITED1, CITED2, CKB, CLCA1, CLDN3, CLDN4, CLDN7, CLDN8, CLDND1, CLIC1, CLNS1A, CLSTN1, CLTA, CLTC, CLU, CMBL, CMC1, CMIP, CMPK1, CMTM8, CNIH4, CNKSR1, CNN1, CNN3, CNOT4, CNPY2, COA3, COL12A1, COL14A1, COL16A1, COL17A1, COL18A1, COL2A1, COL4A1, COL4A2, COL4A5, COL5A2, COL7A1, COL9A2, COMMD1, COMMD3, COMT, COPE, COPS5, COPS6, COPS7A, COPS9, COPZ1, COQ7, CORO1B, COTL1, COX16, COX17, COX5A, COX6B1, COX7B, COX7C, CPM, CRABP2, CRB3, CREB3L4, CREB5, CREBBP, CRELD1, CREM, CRIM1, CRIP1, CRIPT, CRISPLD2, CRYL1, CSAD, CSN1S1, CSN2, CSN3, CSNK1A1, CSRNP1, CSTB, CTBP2, CTDSPL, CTDSPL2, CTIF, CTNNAL1, CTNND2, CTR9, CTSA, CTSB, CTSC, CTSD, CTSE, CTSH, CTSL, CTSZ, CUL3, CUTA, CXCL1, CXCL12, CXCL16, CXCL2, CXCL3, CYB561, CYB5A, CYBA, CYP24A1, CYP51A1, DAAM1, DAB2, DAD1, DAG1, DAPK1, DAPK3, DBI, DCLK1, DCTN2, DCTN3, DCTPP1, DDAH2, DDB1, DDHD1, DDIT3, DDIT4, DDOST, DDRGK1, DDT, DDX21, DDX3X, DECR1, DEGS1, DENND2C, DERA, DEXI, DGKA, DHRS4, DIDO1, DKK3, DLK2, DLL1, DNAJA1, DNAJB11, DNAJB9, DNAJC19, DNAJC3, DNASE2, DNPEP, DNPH1, DPEP1, DPM2, DPY30, DSC3, DSP, DST, DSTN, DTYMK, DUOX1, DUOXA1, DUSP1, DUSP14, DUSP22, DUSP5, DUSP6, DUSP7, DUT, DYNLT1, DYNLT3, DYRK2, EBP, ECE1, ECH1, ECHDC1, ECI1, ECPAS, EDF1, EDRF1, EFNB1, EFNB2, EGFL6, EGFL8, EGR1, EGR2, EHBP1, EHD4, EHF, EIF1, EIF1AD, EIF2B2, EIF2S2, EIF3A, EIF3D, EIF3H, EIF3M, EIF4E, EIF4EBP1, EIF4G2, EIF4G3, EIF6, ELF1, ELF3, ELF5, ELOF1, EML4, EMP1, ENAH, ENC1, ENG, ENPP3, EPAS1, EPB41L2, EPCAM, EPHA2, EPHB4, EPRS1, EPS8L2, EPSTI1, ERAP1, ERG28, ERLEC1, ERP44, ERRFI1, ESD, ESRP1, ETF1, ETFA, ETFB, ETS1, ETV5, EVA1A, EVA1C, EVI5, EXOSC5, EXT1, EZR, F3, FABP3, FABP5, FADS1, FAM110A, FAM13C, FAM177A1, FAM20C, FAM241B, FAM89B, FASN, FAT1, FBLIM1, FBLN2, FBXO11, FBXO30, FBXO32, FBXO6, FDPS, FEM1B, FERMT1, FERMT2, FGFR1, FGFR2, FGFRL1, FHIP2A, FHL3, FHOD3, FIBP, FJX1, FKBP1A, FKBP2, FKBP3, FKBP4, FKBP9, FLNA, FLNC, FLOT1, FLT1, FMOD, FNBP4, FOS, FOSL1, FOXN3, FOXO1, FOXP1, FRK, FRMD4B, FRMD6, FRMD8, FRYL, FST, FSTL1, FTH1, FUCA1, FURIN, FYN, G0S2, GABARAP, GABARAPL2, GADD45A, GADD45G, GADD45GIP1, GAMT, GAPDH, GAS6, GATD3, GCLC, GDI2, GEM, GFUS, GGH, GHITM, GIPC1, GJA1, GJB2, GKAP1, GLOD4, GLRX3, GLRX5, GLS, GLUL, GNA13, GNB2, GNE, GNG13, GNL3, GOLIM4, GOLM2, GP2, GPC1, GPC4, GPM6B, GPNMB, GPSM1, GPSM3, GRB2, GRB7, GRN, GRPEL2, GSS, GSTA4, GSTO1, GSTP1, GTF2H5, GTPBP4, GUK1, H1-4, H2AZ2, H3-3B, H3-5, H4C2, HADH, HAS2, HBEGF, HDAC4, HDGFL3, HDLBP, HEPACAM2, HERPUD1, HEXA, HEXIM1, HIF1A, HIKESHI, HINT1, HINT2, HIVEP2, HK1, HK2, HM13, HMGB2, HMGCS1, HMGN3, HMOX1, HNRNPA1, HNRNPA2B1, HNRNPD, HNRNPDL, HNRNPLL, HNRNPU, HOMER1, HOOK1, HOPX, HS3ST1, HS6ST1, HSBP1, HSDL2, HSPA13, HSPA14, HSPA1B, HSPA2, HSPA4, HSPA5, HSPA8, HSPA9, HSPB1, HSPB8, HSPD1, HSPE1, HSPH1, HTRA1, HUWE1, IAH1, ICA1, ICAM1, ID2, ID3, ID4, IDH2, IDI1, IER3, IER5, IFI27, IFITM1, IFITM3, IFNGR1, IFNK, IFRD1, IFT43, IGBP1, IGFBP2, IGFBP7, IGSF3, IL17B, IL18, IL33, IL6R, ING2, ING5, INHBB, INTS6, IPO5, IRS2, IRX1, IRX3, IRX5, ISCU, ISG15, ISG20, ITGA1, ITGA3, ITGA6, ITGB1, ITGB6, ITM2B, ITPA, ITPKC, ITPR1, IVD, JAG1, JAG2, JAM3, JDP2, JMJD1C, JUN, JUNB, JUND, KANK1, KAT6A, KCNH1, KCNK1, KCNN4, KCNQ5, KDELR1, KDM5C, KDM6B, KIF13A, KIF1B, KIF5B, KIRREL1, KIT, KITLG, KLC3, KLF4, KLF6, KLHL21, KLHL29, KMT2A, KMT2E, KPNA1, KPNB1, KRCC1, KRT14, KRT15, KRT16, KRT17, KRT18, KRT19, KRT23, KRT5, KRT7, KRT8, KRTCAP2, KRTCAP3, LAGE3, LALBA, LAMA1, LAMB1, LAMB3, LAMC1, LAMC2, LAMP2, LAMTOR1, LAMTOR2, LAMTOR4, LAMTOR5, LAPTM4B, LBP, LCMT1, LCN2, LDHA, LDLR, LGALS1, LGALS3, LGALS7, LGALS9, LGMN, LHFPL6, LIFR, LIMA1, LIPE, LMAN2, LMNA, LMO1, LMO4, LMO7, LPIN2, LPL, LRP1, LRRC8C, LRRC8D, LRRFIP1, LSM4, LSR, LTBP3, LTBP4, LUZP1, LY6E, LYAR, LYN, LYPD3, MACF1, MAFB, MAFF, MAFG, MAFK, MAGI1, MAGOH, MAGT1, MAL2, MALT1, MAN1A1, MAN2A1, MAN2B1, MANF, MAP1B, MAP1LC3A, MAP1LC3B, MAP2K1, MAP2K2, MAP3K2, MAP3K8, MAP4K3, MAP4K4, MAP6, MAP7D1, MAPK14, MAPK3, MAPKAPK2, MAPKAPK3, MAPRE1, MARCKS, MAT2A, MATN2, MATR3, MAX, MBNL2, MBP, MCEE, MCTS1, MDFIC, MDH1, MDK, MDM2, ME1, MEA1, MED10, MED13L, MESD, METTL9, MEX3C, MFGE8, MGAT2, MGLL, MGP, MGST1, MGST3, MICOS10, MICOS13, MIDEAS, MIEN1, MIER1, MLLT6, MMP2, MPC1, MPC2, MPDU1, MPRIP, MPST, MPZL2, MRPL11, MRPL13, MRPL14, MRPL15, MRPL17, MRPL18, MRPL20, MRPL21, MRPL23, MRPL27, MRPL32, MRPL34, MRPL41, MRPL54, MRPL55, MRPL57, MRPL58, MRPS12, MRPS14, MRPS15, MRPS16, MRPS18A, MRPS21, MRPS23, MRPS24, MRPS25, MRPS28, MRPS33, MRPS35, MSL1, MSN, MSRB3, MT-ND2, MT-ND3, MT-ND4, MT-ND4L, MT1M, MT2A, MTCH1, MTHFD2, MTSS1, MUC15, MVB12A, MVP, MYC, MYCBP2, MYG1, MYH11, MYL12A, MYL9, MYLK, MYO10, MYO6, MYOF, NAA25, NAA50, NABP2, NACA, NAGA, NANS, NAPRT, NARS1, NASP, NAV2, NAXD, NAXE, NBL1, NCOA7, NDFIP1, NDRG1, NDRG2, NDUFA12, NDUFA2, NDUFA6, NDUFA7, NDUFA8, NDUFAB1, NDUFB10, NDUFB3, NDUFB4, NDUFB7, NDUFC2, NDUFS2, NDUFS3, NDUFS5, NDUFS7, NDUFV2, NDUFV3, NECAP2, NECTIN1, NECTIN2, NECTIN4, NEDD4, NEDD4L, NEDD8, NEDD9, NEXN, NF1, NFAT5, NFE2L2, NFIA, NFKB1, NFKBIA, NFKBIZ, NFS1, NFYB, NHERF1, NHSL1, NIBAN1, NIP7, NIPA2, NIPSNAP2, NIPSNAP3B, NIT1, NIT2, NME1, NME2, NME3, NNAT, NOL7, NOLC1, NOP10, NOP56, NOP58, NPC2, NPDC1, NPTN, NR1I4, NR4A1, NRARP, NRDC, NRG1, NRTN, NSD3, NT5DC2, NT5E, NTAN1, NTRK3, NUAK2, NUCB2, NUCLEOLIN, NUDT2, NUP153, NUP98, NXF1, OASL, OCLN, ODC1, OGFRL1, OLA1, OLAH, ORAI1, ORC2, ORMDL2, OSBPL8, OSMR, OST4, OSTC, OVOL1, OXA1L, P2RX4, P4HA1, P4HB, PABPC1, PABPN1, PAFAH1B1, PAICS, PALM2AKAP2, PAM16, PAQR6, PARD3, PARD6B, PARD6G, PARK7, PARP9, PAWR, PAXX, PBX3, PCBP4, PCCB, PCF11, PCM1, PCNA, PCP4, PDCD4, PDCL3, PDE4B, PDGFA, PDIA3, PDIA6, PDK4, PDLIM3, PDLIM4, PDLIM7, PDPN, PDZD8, PDZK1IP1, PEBP1, PELI1, PELO, PER2, PERP, PFDN1, PFDN5, PFKFB3, PFKP, PGAM1, PGF, PGLS, PGRMC2, PHB1, PHF5A, PHLDA1, PHLDA3, PICALM, PIGP, PIGT, PIGX, PIK3C2A, PIM3, PJA1, PKIB, PKN2, PKP1, PLA2G12A, PLAAT3, PLAC8, PLAGL1, PLAUR, PLEC, PLEKHJ1, PLET1, PLIN2, PLK2, PLOD1, PLP2, PLPP1, PLPP2, PLPP3, PLS3, PLSCR1, PLTP, PLXDC2, PLXNB2, PMEPA1, PMP22, PMVK, PNRC1, PODXL, POLR1F, POLR1G, POLR2E, POLR2J, POM121, POP5, POPDC2, PPDPF, PPFIBP1, PPIF, PPIL1, PPIL4, PPM1L, PPP1CA, PPP1R10, PPP1R12A, PPP1R14A, PPP1R14B, PPP1R15A, PPP1R15B, PPP1R18, PPP1R1B, PPP2CB, PPP2R3A, PPP3CA, PPP4R2, PPP4R3A, PRAG1, PRDM2, PRDX2, PRDX3, PRDX4, PREX2, PRKAR1A, PRKX, PRLR, PRMT1, PRNP, PROCR, PROM1, PROS1, PRPF38B, PRR27, PRR7, PRSS22, PRSS8, PSAT1, PSENEN, PSMA2, PSMA3, PSMA4, PSMA6, PSMA7, PSMB10, PSMB3, PSMB5, PSMB6, PSMB9, PSMC5, PSMD4, PSMD8, PSME1, PSME2, PSMG4, PSPH, PTBP1, PTGDS, PTGES, PTMS, PTN, PTP4A1, PTPN1, PTPN11, PTPN12, PTPRZ1, PUM2, PURB, PVR, PWWP2A, PXDC1, PXN, QSOX1, RAB10, RAB11FIP1, RAB20, RAB21, RAB25, RAB27A, RAB3D, RAB5IF, RAB6A, RAB7B, RAB8B, RABAC1, RABGEF1, RAI14, RALA, RALBP1, RAN, RANBP2, RASA1, RASAL2, RASL10A, RASL11A, RASSF4, RB1CC1, RBBP6, RBFOX2, RBM27, RBP1, RBP7, RBPMS, RBX1, RCAN1, RCN1, RCN2, RCOR1, REEP5, RELL1, RELN, RER1, RERE, RFLNB, RGS2, RHEB, RHOB, RHOJ, RHOV, RHPN2, RILPL1, RIOK1, RIPK1, RNASEH2A, RNASET2, RND1, RND3, RNF10, RNF103, RNF5, RNH1, RNPEP, ROBO2, ROCK1, ROCK2, ROGDI, ROR2, RPA3, RPH3AL, RPIA, RPL10, RPL18, RPL22L1, RPL24, RPL36AL, RPL41, RPLP1, RPN1, RPN2, RPP21, RPS27L, RPS6KA1, RRAGA, RRS1, RSBN1, RSPO1, RSRC2, RSRP1, RTF1, RTN3, RTN4, RTRAF, RUNX1, RYBP, S100A10, S100A11, S100A16, S100A6, SAMD4A, SASH1, SAT1, SBNO1, SCAMP2, SCARB1, SCARB2, SCG5, SCHIP1, SCNN1B, SCP2, SDC1, SDC2, SDC4, SDF2, SDF2L1, SDF4, SDHB, SDHC, SDHD, SEC11C, SEC61B, SECISBP2L, SELENOH, SEM1, SEMA3C, SEMA5A, SEMA6D, SERF2, SERINC2, SERINC5, SERPINB5, SERPINB9, SERPINE1, SERPING1, SERPINH1, SERTAD2, SERTAD4, SESN2, SETD2, SF1, SF3B5, SFN, SFPQ, SFR1, SFRP1, SGCG, SGK1, SH2D4A, SH3BGRL3, SH3GLB1, SH3YL1, SHMT2, SHROOM3, SIAH2, SIN3B, SKIC8, SKIL, SLBP, SLC14A1, SLC16A1, SLC1A1, SLC20A1, SLC25A17, SLC25A25, SLC25A39, SLC25A4, SLC2A1, SLC30A4, SLC34A2, SLC38A2, SLC3A2, SLC41A1, SLC50A1, SLC5A8, SLC66A2, SLC6A14, SLC6A6, SLC7A1, SLC7A11, SLC7A5, SLIT3, SLTM, SMAD1, SMAD7, SMAGP, SMAP1, SMARCA2, SMARCA5, SMARCD2, SMCHD1, SMIM14, SMIM22, SMIM3, SMOX, SMTN, SMURF2, SNAI2, SNAPC3, SNCG, SND1, SNF8, SNORC, SNRPD3, SNX18, SNX6, SOCS1, SOCS5, SOD1, SON, SORBS1, SORBS2, SOS1, SOWAHC, SPARC, SPCS1, SPCS2, SPECC1, SPEN, SPHK1, SPINT1, SPINT2, SPRED1, SPRY1, SRC, SREBF1, SRI, SRP14, SRP9, SRPK2, SRRM2, SRSF2, SRSF7, SSB, SSR2, SSR4, SSU72, ST13, ST14, ST3GAL1, ST6GALNAC2, STAG1, STAP2, STARD10, STARD3, STAT3, STAT5A, STAU1, STIM2, STK39, STK40, STMN1, STOM, STOML2, STON2, STRAP, STRN3, STUB1, SUB1, SUCLG1, SUCO, SUGT1, SUPT4H1, SUSD6, SUZ12, SVIL, SYF2, SYNCRIP, TACC1, TACSTD2, TAF10, TAF1D, TAF3, TAF4B, TAGLN, TALDO1, TANK, TAOK1, TAPBP, TARS1, TAS1R2, TAX1BP1, TAX1BP3, TBC1D9, TC2N, TCEAL9, TECR, TENM2, TENT4A, TES, TEX261, TF, TFAP2C, TFG, TGFB3, TGFBR3, THBS1, THRSP, TIAM1, TIMM13, TIMM17A, TIMM8B, TIMP1, TIMP2, TIMP3, TIPARP, TKT, TLN1, TLN2, TM4SF1, TMBIM4, TMCC3, TMED10, TMED2, TMED3, TMED4, TMED5, TMED9, TMEM123, TMEM128, TMEM134, TMEM147, TMEM176A, TMEM179B, TMEM200C, TMEM205, TMEM208, TMEM223, TMEM254, TMEM256, TMEM38B, TMEM42, TMEM47, TMEM50A, TMEM50B, TMEM51, TMEM59, TMF1, TMOD3, TMPRSS2, TMPRSS4, TMSB10, TMSB4X, TNFRSF12A, TNFRSF1A, TNFSF10, TNIP1, TNS3, TOMM20, TOP1, TOR2A, TP63, TPBG, TPD52, TPM1, TPM2, TPM4, TRA2B, TRABD, TRAK1, TRAPPC10, TRAPPC3, TRAPPC6A, TRIB3, TRIM28, TRIM47, TRIP12, TRIP6, TRMT10C, TRMT112, TRPS1, TSC22D2, TSEN34, TSLIG1, TSPAN2, TSPAN7, TSPO, TSPYL1, TSPYL2, TST, TTC28, TTC3, TUBA1A, TUBA4A, TUBB2A, TUBB6, TUT4, TXNDC11, TXNDC15, TXNIP, TXNRD1, U2AF1, UAP1, UBAP2, UBC, UBE2D3, UBE2H, UBE2L6, UBE2S, UBL4A, UBL5, UBN1, UBR5, UBTF, UBXN4, UFC1, UFM1, UGDH, UGT1A1, UNC5B, UNG, UPK1B, UQCC2, UQCC3, UQCR10, UQCR11, UQCRC2, UQCRFS1, USP25, USP34, USP36, USP47, USP9X, UTRN, VASN, VASP, VAV3, VCAN, VCL, VDAC1, VDAC2, VDAC3, VEGFA, VEZF1, VIM, VKORC1, VMP1, VPS13C, VPS28, VPS36, VPS37B, VTCN1, WASHC3, WDR43, WDR83OS, WFDC2, WIPF1, WLS, WNK1, WNT4, WNT5B, WSB1, XDH, XPNPEP1, YAF2, YARS1, YBX1, YIF1A, YIPF2, YWHAE, YWHAG, YWHAZ, YY1, ZBTB10, ZBTB20, ZBTB7A, ZC3H11A, ZC3H12A, ZC3H13, ZCCHC12, ZFP36, ZFP36L1, ZFP36L2, ZFP91, ZFR, ZMYND11, ZWINT

Column: 41467_2022_35043_MOESM8_ESM.xlsx-SD_TGFBRi_cluster2-gene
Caption: cell expressing G2/M cell cycle phase markers (G2/Mhigh) or progenitor-like cells expressing alveolar markers (Elf**5**)  Supplementary Dataset 5
Genes (1138): AADAT, ABHD14B, ABRACL, ACAA2, ACACB, ACKR3, ACLY, ACP3, ACP6, ACRBP, ACSL1, ACSL4, ACTA1, ACTA2, ACTB, ACTG2, ACTN1, ACTN4, ACTR3, ACY1, ADAMTS1, ADAMTS2, ADAMTS3, ADAMTS4, ADD3, ADGRA3, ADGRG1, ADGRL2, ADI1, ADSS2, AEBP1, AFAP1, AFDN, AFF4, AHNAK, AHR, AKR1B1, ALCAM, ALDH2, ALDH7A1, ALDOA, ALDOC, ALPL, AMD1, ANGPTL4, ANKRD13C, ANKRD50, ANO1, ANXA1, ANXA3, ANXA4, ANXA5, ANXA6, ANXA8, APEX1, APOE, APP, AQP1, AQP5, AR, ARF3, ARG2, ARHGAP21, ARHGAP5, ARHGEF25, ARL13B, ARL3, ARL4A, ARPC1A, ARPC1B, ARPC2, ARRDC1, ARRDC4, ATF3, ATF4, ATOX1, ATP1B1, ATP1B3, ATP2A2, ATP2B1, ATP2B4, ATP2C2, ATP5F1E, ATP5ME, ATP5MG, ATP6V1B1, AXL, AZIN1, B2M, B3GALNT1, B4GALT5, BACE2, BAG3, BASP1, BCAM, BCHE, BCKDHB, BCL10, BCL7C, BCO2, BEX3, BICDL2, BIRC2, BIRC3, BLOC1S6, BMP1, BMP7, BOK, BPGM, BRMS1, BSPRY, BST2, BTG1, BTG2, BTN1A1, BZW2, C1QBP, C1R, CABCOCO1, CACNA2D1, CACYBP, CALD1, CALM2, CALML3, CALU, CAMK2N1, CAP1, CAPZB, CARHSP1, CAV1, CAV2, CAVIN1, CAVIN3, CBLC, CCDC107, CCND1, CCND2, CCNL1, CD14, CD164, CD164L2, CD200, CD24, CD320, CD44, CD59, CD63, CD82, CD9, CD99, CDC42EP3, CDC50B, CDCP1, CDH13, CDK2AP2, CDKN1A, CDO1, CDR2, CEACAM1, CEBPB, CEBPD, CFI, CFL1, CGNL1, CHD7, CHI3L1, CHIC2, CHST1, CIAO2A, CIRBP, CISD1, CITED1, CITED2, CKAP4, CKB, CLCA1, CLCN3, CLDN3, CLDN4, CLDN7, CLDN8, CLDND1, CLINT1, CLSTN1, CLTA, CLTB, CLU, CMBL, CMPK1, CMTM8, CNKSR1, CNN1, CNN3, CNPY2, COA3, COL12A1, COL14A1, COL16A1, COL17A1, COL18A1, COL4A1, COL4A2, COL4A5, COL5A2, COL6A2, COL7A1, COL9A2, COMT, COTL1, COX5A, COX6C, COX8A, CP, CPM, CPNE8, CRABP2, CRB3, CRIM1, CRIP1, CRIP2, CRYAB, CRYM, CSAD, CSF1, CSN1S1, CSN2, CSN3, CSNK1A1, CSRP1, CST6, CSTB, CTNNA1, CTNNAL1, CTSA, CTSB, CTSC, CTSD, CTSE, CTSH, CTSL, CTSZ, CX3CL1, CXCL1, CXCL10, CXCL14, CXCL2, CXCL3, CYB561, CYB5A, CYP24A1, DAB2, DAD1, DAG1, DAPK1, DBI, DBN1, DCLK1, DCTPP1, DDOST, DDT, DDX3X, DECR1, DERA, DEXI, DGKA, DHRS4, DHRS7, DKK3, DLL1, DNAJA1, DNAJB1, DNAJB9, DNAJC10, DNAJC21, DNAJC3, DNAJC8, DNPH1, DPEP1, DPM2, DPY30, DPYSL3, DSC3, DSP, DST, DSTN, DUOX1, DUOXA1, DUSP1, DUSP14, DUSP22, DUSP6, DUSP7, DYRK2, DYRK3, ECE1, ECHDC1, ECI1, EDF1, EEF1A1, EEF1D, EEF2, EFEMP2, EFHD2, EFNB1, EGFL8, EGR1, EHD2, EHD4, EHF, EIF2AK2, EIF2B2, EIF3H, EIF3M, EIF4A2, EIF4B, EIF4E3, EIF4G2, EIF4G3, EIF6, ELF3, ELF5, EMP1, EMP2, ENC1, ENPP3, EPAS1, EPB41L2, EPCAM, EPHB6, EPSTI1, ERBB3, ESD, ETHE1, ETV4, ETV5, EVA1B, EVA1C, EXOSC5, EZR, F3, FABP3, FABP5, FADS1, FAM177A1, FAM20C, FASN, FAT1, FBLIM1, FBLN2, FBN2, FBXL22, FBXO11, FBXO32, FDPS, FERMT1, FERMT2, FEZ1, FGF1, FGFR2, FGFRL1, FHDC1, FHL3, FHOD3, FJX1, FKBP3, FKBP9, FLNA, FLNC, FLT1, FMOD, FOS, FOSB, FOSL1, FOXN3, FOXP1, FRK, FRMD6, FRMD8, FSTL1, FTH1, FURIN, FXYD3, G0S2, GADD45A, GADD45G, GALNT18, GAPDH, GAS6, GATD3, GDF15, GEM, GFPT2, GFUS, GGH, GGT1, GHR, GJA1, GJB2, GK, GKAP1, GLRX3, GLUL, GM2A, GNAI2, GNE, GNG10, GNG13, GNL1, GOLIM4, GOLM2, GP2, GPC1, GPC4, GPM6B, GPRC5B, GPSM3, GPX1, GPX2, GPX7, GPX8, GRB7, GSN, GSS, GSTA4, GSTO1, GSTP1, GTF2F2, H1-4, H3-3B, H4C2, HACD1, HAS2, HDGFL3, HEPACAM2, HIF1A, HIGD2A, HINT2, HIVEP2, HIVEP3, HK2, HMGB2, HMOX1, HNRNPD, HOOK1, HOPX, HRAS, HS3ST1, HS6ST1, HSD11B1, HSDL2, HSP90AA1, HSP90AB1, HSPA1B, HSPA2, HSPA5, HSPA8, HSPB8, HSPD1, HSPE1, HSPH1, ICA1, ICAM1, ID2, ID3, ID4, IDH1, IER5, IFITM1, IFNGR1, IGBP1, IGFBP2, IGFBP5, IGFBP7, IGSF3, IL17B, IL18, IL33, IL6R, ILK, IMPDH2, INHBB, INSIG1, IRAG1, IRS2, IRX1, IRX3, IRX4, IRX5, ISG20, ITGA3, ITGA6, ITGA8, ITGB1, ITGB4, ITGB6, ITM2B, ITM2C, ITPRID1, IVD, IVNS1ABP, JAG2, JAM3, JDP2, JUN, JUNB, JUND, KANK1, KCNH1, KCNK1, KCNK5, KCNN4, KCTD1, KDELR3, KIF5B, KIT, KITLG, KLF4, KLF5, KLF6, KLF9, KLHL21, KLHL29, KRAS, KRT14, KRT15, KRT17, KRT18, KRT5, KRT8, LALBA, LAMA5, LAMB1, LAMB3, LAMC1, LAMC2, LAMP1, LAPTM4A, LAPTM4B, LBP, LCMT1, LCN2, LDHA, LDLR, LGALS1, LGALS3, LGALS7, LGALS9, LGMN, LHFPL6, LIPE, LIX1L, LMNA, LMO1, LMOD1, LPL, LRP1, LRRC8C, LRRC8D, LRRFIP1, LRRFIP2, LTBP2, LTBP3, LTBP4, LUC7L3, LUZP1, LYN, MACF1, MAFB, MAGED2, MAGI3, MAGT1, MANF, MAP1B, MAP3K8, MAP7D1, MAPK14, MAPKAPK2, MAPKAPK3, MAT2A, MBD2, MBNL2, MBP, MCEE, MDK, MDM2, ME1, METTL9, MFGE8, MGLL, MGP, MGST1, MGST3, MICALL1, MIEN1, MKI67, MME, MPDU1, MPST, MRFAP1, MRPL15, MRPL23, MRPL54, MRPL57, MRPS12, MRPS14, MRPS18A, MRPS24, MRPS33, MSN, MSRB1, MSRB3, MT2A, MTMR10, MUC15, MYADM, MYC, MYG1, MYH11, MYL12A, MYL6, MYL9, MYLK, MYOF, N4BP1, NAA25, NACA, NANS, NASP, NAXD, NBL1, NCOA7, NDFIP1, NDRG1, NDUFA11, NDUFC2, NECTIN1, NECTIN4, NEDD4, NEDD4L, NEDD9, NEXN, NFE2L2, NFKB1, NFS1, NHERF1, NIBAN1, NIBAN2, NID1, NIPSNAP3B, NME3, NNAT, NOCT, NPC2, NPDC1, NPM1, NPTN, NR1I4, NRG1, NRTN, NT5DC2, NT5E, NUCB2, OAF, OASL, OAZ1, OCLN, ODC1, OGFRL1, OLAH, OLFM2, ORAI1, OSMR, OSTC, OTOS, OVOL1, OXA1L, P2RX4, P3H1, P3H3, P4HB, PABPC1, PABPC4, PABPN1, PAK6, PALM2AKAP2, PALS1, PANX1, PAPSS1, PARD6B, PARD6G, PARK7, PARVA, PAWR, PBXIP1, PCBP4, PCDH7, PCP4, PDCD4, PDCL3, PDE4B, PDGFA, PDIA3, PDIA6, PDK4, PDLIM1, PDLIM3, PDLIM4, PDLIM7, PDPN, PDZK1IP1, PEBP1, PELO, PERP, PFKP, PFN1, PGAM1, PHAX, PHB1, PHC2, PHLDA3, PIGX, PINLYP, PKIB, PKP1, PKP3, PLA2G12A, PLAAT3, PLAC8, PLAT, PLAUR, PLEC, PLEKHA4, PLEKHB1, PLET1, PLIN2, PLK2, PLOD1, PLPP1, PLPP2, PLS3, PLSCR1, PMEPA1, PMP22, PMVK, PNP, PNRC1, PODXL, POFUT2, POLR1F, POLR2E, POP5, POPDC2, POSTN, PPFIBP1, PPIA, PPIF, PPIL4, PPP1CA, PPP1CB, PPP1R12A, PPP1R12C, PPP1R14A, PPP1R14B, PPP1R18, PPP1R1B, PPP2CB, PPP2R3A, PPP4R2, PRAG1, PRDX1, PRDX3, PRDX4, PRDX5, PRELP, PREX2, PRLR, PRMT1, PRNP, PROCR, PROM1, PRPF38B, PRR27, PRR7, PRSS23, PRSS8, PSAP, PSMB9, PSMD1, PSMD7, PTGDS, PTGES, PTGFRN, PTMS, PTN, PTPN1, PVR, PXDC1, PXN, QSOX1, RAB11A, RAB11FIP1, RAB21, RAB24, RAB25, RAB27A, RAB5C, RAB5IF, RAB6A, RAB7B, RAB8B, RACK1, RASAL2, RASL10A, RASL11A, RB1, RB1CC1, RBBP8, RBM47, RBMS1, RBMS2, RBP1, RBP7, RBPMS, RCAN1, RCL1, RCN3, RECQL, RELL1, RER1, RFLNB, RGS10, RHEB, RHOB, RHOC, RHOJ, RHOV, RHPN2, RIPK1, RNASEH2A, RNASET2, RND1, RNF144B, RNPEP, ROCK1, ROGDI, RPL10, RPL11, RPL12, RPL13, RPL14, RPL15, RPL17, RPL18, RPL18A, RPL19, RPL22L1, RPL23, RPL23A, RPL24, RPL26, RPL29, RPL3, RPL32, RPL35, RPL36, RPL36AL, RPL41, RPL5, RPL6, RPL7, RPL9, RPLP0, RPLP1, RPN1, RPP21, RPS12, RPS15, RPS16, RPS18, RPS20, RPS27L, RPS3, RPS3A, RPS4X, RPS5, RPS6KA1, RPS7, RPS8, RPSA, RRAGA, RRAS, RRBP1, RSPO1, RSRP1, RTN3, RTN4, RUNX1, RYR3, S100A10, S100A11, S100A3, S100A6, SAMD4A, SAT1, SBSN, SCARB1, SCG5, SCHIP1, SCNN1B, SDC1, SDC4, SDF2, SDF2L1, SEC11C, SEC61B, SELENOH, SEMA5A, SERP1, SERPINB5, SERPINB9, SERPINE1, SERPINH1, SESN2, SESTD1, SFN, SFR1, SFRP1, SGCG, SH2D4A, SH3D19, SH3GLB1, SHISA5, SHISA8, SHROOM3, SLC14A1, SLC1A1, SLC20A1, SLC25A39, SLC25A4, SLC2A1, SLC30A4, SLC34A2, SLC38A2, SLC3A2, SLC41A1, SLC50A1, SLC5A8, SLC66A2, SLC6A14, SMAGP, SMAP1, SMARCA1, SMARCA2, SMARCD2, SMARCE1, SMIM22, SMIM3, SMOC2, SMOX, SMPDL3A, SMTN, SNAI2, SNAPC3, SNCG, SNORC, SOCS5, SOD1, SOD2, SPARC, SPATS2L, SPCS2, SPHK1, SPINT1, SPRY1, SPTAN1, SRC, SREBF1, SRGN, SRPX, SS18, SSBP3, SSR2, SSR4, ST14, ST3GAL4, STAP2, STARD10, STARD3, STIM1, STMN1, STOM, STRBP, STX11, SUCO, SULF2, SVIL, SYNM, TACC1, TACSTD2, TAF10, TAGLN, TAGLN2, TALDO1, TANK, TAP1, TBC1D9, TC2N, TCEAL9, TECR, TES, TF, TFAP2C, TGFB1I1, TGFB3, TGFBR3, TGM2, THBS1, THRSP, TIMM13, TIMP1, TIMP2, TIMP3, TINAGL1, TIPARP, TJP2, TKT, TLN1, TM4SF1, TMCC3, TMED10, TMED3, TMED4, TMED9, TMEM123, TMEM147, TMEM176A, TMEM179B, TMEM208, TMEM254, TMEM41A, TMEM47, TMEM51, TMEM59, TMF1, TMOD3, TMPRSS2, TMPRSS4, TMSB10, TMSB4X, TNFRSF12A, TNFRSF1A, TNFRSF21, TNFSF10, TNS3, TOP1, TOR1AIP1, TOR2A, TP53, TPBG, TPD52, TPM1, TPM2, TPM4, TRAF4, TRAPPC6A, TRIB1, TRIB3, TRIM29, TRIOBP, TRPS1, TSC22D1, TSC22D3, TSLIG1, TSPAN2, TSPAN3, TSPO, TSPYL1, TST, TUBA1A, TUBA1C, TUBA4A, TUBB, TUBB4B, TUBB6, TXN, TXNDC17, TXNIP, TXNRD1, U2AF1, UBA52, UBE2D3, UBE2E3, UBE2L6, UCP2, UGDH, UGT1A1, UNG, UPK1B, UQCC3, USP54, USP6NL, VASN, VASP, VAT1, VAV3, VCAN, VCL, VDAC3, VEGFA, VGLL4, VIM, VMP1, VTCN1, VWA1, WDR1, WFDC2, WIPF1, WLS, WNT10A, WNT11, WNT4, WNT5B, WNT6, XDH, YBX1, YWHAE, YWHAQ, YWHAZ, ZBTB20, ZBTB38, ZC3H12A, ZC3H7B, ZCCHC12, ZFAND2A, ZFP36, ZFP36L1, ZFP36L2, ZFP91
